Paper: PMC12225158
Gene lists read by software from the paper's tables and supplementary files (Rummagene). Names were converted to human gene symbols, whatever the organism studied; row order is not kept.

Column: 12967_2025_6754_MOESM2_ESM.docx-1-Gene_name
Genes (5): CTNNB1, MMP7, DSG3, SOX2, STAT3
